Paper: PMC8881309
Gene lists read by software from the paper's tables and supplementary files (Rummagene). Names were converted to human gene symbols, whatever the organism studied; row order is not kept.

Column: NIHMS1735031-supplement-Supplemental_Tables.xlsx-S3_WGS_dmgcoding_snvindel-gene_max; NIHMS1735031-supplement-Supplemental_Tables.xlsx-S3_WGS_dmgcoding_snvindel-symbol_max
Caption: unable to identify any shared haplotype that passed the preset significance threshold (Figure 2A, **Supplemental Table 1**)
Genes (26): AGAP1 ALKBH6 AP1M1 ATXN7 CHD2 CHD5 HRAS IGF2BP1 IKBKB ING5 KIF17 LIMCH1 MAB21L2 MIA3 NAV1 NRP1 OBSCN PDE4A PIP5K1C PRKCZ RNF149 SLC23A2 SLC33A2 SLK SOX15 TJP1
